Gene lists read by software from the paper's tables and supplementary files (Rummagene). Names were converted to human gene symbols, whatever the organism studied; row order is not kept.

Genes (93): AMACR ANXA6 APOBEC3A ARTN BAP1 BIRC5 BRAF BRCA1 BRCA2 BST2 CCL2 CCL5 CCND1 CCR2 CCR5 CD9 CDH1 CLIC1 CTNNB1 CTSD CX3CR1 CXCL12 CXCL16 CXCL8 CXCR4 DKK1 EPCAM EPHA2 FGFR2 FOXP3 GAL GALR2 GDNF GFRA3 GOSR1 GRIA3 HMGA2 HNF4A HSP90AA1 IGF2BP3 ITGAV KLK3 KRAS L1CAM MAG MAPK3 MAPRE2 MCAM MDK MMP2 MMP9 MUC1 NCAM1 NGF NGFR NODAL NOTCH4 NRTN NTF3 NTRK1 PIWIL2 PLAC1 PLAU PLAUR PLXNB1 PRKD1 PTEN PTGS2 PTK2 PTN PTP4A3 REG3A RET S100A4 SDC2 SDC3 SEMA4D SERPINA1 SERPINB5 SHH SNAI1 SNCG SORT1 STAT3 TACR1 TFPI2 TGFB1 TP53 VCAM1 VEGFA VIM WASL YAP1
Column: Table_1.xls-Table_S1_PNI_gene_signature-Supplementary_table_1_PNI_gene_signature
Caption: of 104 genes were found to be attributed to the PNI gene signature ( **Supplemental Table 1**)  Click here for additional data file

Paper: PMC6798046
